Paper: PMC5686443
Source: Rummagene, which extracts columns of genes from supplementary tables. Genes are given as human symbols even where the study used another organism, and not in the table's order.

Column: ol-14-06-6533.nxml--Gene_symbol
Caption: log ratio >4.0, which included the oncogene mitogen-activated protein kinase kinase kinase 8 (MAP3K8; **Table III**)  Upregulated genes in PrEC/PrSC/LNCaP compared with PrEC/PrSCMAP3K8GABBR1TLR1SOD2HERC5CMPK2
Genes (6): TLR1 SOD2 GABBR1 MAP3K8 CMPK2 HERC5
